Source: Rummagene, which extracts columns of genes from supplementary tables. Genes are given as human symbols even where the study used another organism, and not in the table's order.

Genes (5): RPS17, RPS18, RPS19, RPS20, RPS21
Column: ao5c08037_si_001.pdf-1-Unnamed_0

Genes (6): RPS23, RPS24, RPS25, RPS26, RPS27, RPS28
Column: ao5c08037_si_001.pdf-2-S22

Paper: PMC12809289
